Gene lists read by software from the paper's tables and supplementary files (Rummagene). Names were converted to human gene symbols, whatever the organism studied; row order is not kept.

Genes (14): BCL6 CD274 CD38 CD5 CDK4 CDK6 CDKN2A FCER2 MME MYC PAX5 TNFRSF8 TP53 ZAP70
Column: main.nxml--Antigen
Caption: 80% as determined by KI-67 antigen detection. The full immunohistochemistry panel is shown in **Table 1**  Protein detection in patient tissue and U-RT1 cell block sections by immunohistochemistry and immunocytochemistryBCL-2BCL6CD5CD10CD20CD23CD30CD38CDK4CDK6MYCCyclin D1IgDIgMKi-67MUM1P16P53PAX-5PD-L1RbZAP-70

Paper: PMC7736907
